Paper: PMC10913735
Source: Rummagene, which extracts columns of genes from supplementary tables. Genes are given as human symbols even where the study used another organism, and not in the table's order.

Column: spectrum.03689-23-s0001.pdf-31-Unnamed_1
Genes (13): BBS9, C12orf57, C3, C4A, C5, C6, C7, C9, NUCLEOLIN, PLAC8, POLR3H, SUPT20H, TBL1XR1
